Paper: PMC11567984
Gene lists read by software from the paper's tables and supplementary files (Rummagene). Names were converted to human gene symbols, whatever the organism studied; row order is not kept.

Column: 10689_2024_Article_432.nxml-Table_5-Gene
Genes (6): APC BRCA1 BRCA2 CHEK2 NBN POLE

Column: 10689_2024_432_MOESM1_ESM.xlsx-Sheet1-Gene
Genes (5): EPCAM MLH1 MSH2 MSH6 PMS2
